Source: Rummagene, which extracts columns of genes from supplementary tables. Genes are given as human symbols even where the study used another organism, and not in the table's order.

Genes (75): GOT2 BCAT1 DMGDH PSMA7 ENOPH1 ACAT1 PSMA3 RIMKLA PSMC6 PDHA2 CSAD SCLY EPRS1 GLS FTCD GATM PSMC5 PSMD10 RARS1 ADI1 PSME4 PSMD13 IVD PSMA5 DARS1 PSMD6 PSMD2 GSR MTAP PSMD9 ADO KARS1 PSMD1 NQO1 AMD1 RPS8 HAO1 PHGDH PSMD14 IARS1 PSPH GRHPR PAH IYD OTC PSMA1 MARS1 CDO1 ASNS EEF1E1 SMS SLC44A1 PSMD7 DLAT SRM RPL5 AZIN2 SUOX PSMD12 NAALAD2 SERINC2 RPL17 SARS1 LIPT1 LARS1 SLC36A4 PAPSS1 PYCR1 TXNRD1 PSMB5 PSMB2 PSME3 PSMD11 MAT1A SMOX
Column: DataSheet_1.docx-1-Gene
Caption: relative gene expression was calculated using the 2−ΔΔCt method. Primer sequences were listed in **Supplementary Table S1**  Click here for additional data file

Genes (28): DMGDH MAT1A SLC25A15 NQO1 PIPOX SMOX GPT2 EEF1E1 GLS AGXT2 GSTZ1 IL4I1 HAO1 CDO1 BCAT1 PAH ALDH7A1 OTC GRHPR FTCD ASRGL1 GATM ASNS IYD BHMT2 CPS1 GCDH PYCR1
Column: DataSheet_1.docx-2-Gene
Caption: relative gene expression was calculated using the 2−ΔΔCt method. Primer sequences were listed in **Supplementary Table S1**  Click here for additional data file

Paper: PMC9792509
